Source: Rummagene, which extracts columns of genes from supplementary tables. Genes are given as human symbols even where the study used another organism, and not in the table's order.

Genes (5): C6orf15, IFNG, PHLDA2, PRSS3, SGPL1
Column: bhv167.nxml--Cluster_size
Caption: (see Fig. 3). This behavioral finding (which replicates that reported by Kirsch et al. 20**1**)  Regions associated with an increase of experience and modalities involve in the training, across scan session (Day 5 > Day 1)SFGSPLIPCIPLMTGPMCIFGSTG

Paper: PMC4635920
